Paper: PMC8547270
Source: Rummagene, which extracts columns of genes from supplementary tables. Genes are given as human symbols even where the study used another organism, and not in the table's order.

Column: DataSheet_1.xls-Mutations_in_Tumor-Gene_Name
Caption: Click here for additional data file
Genes (52): BRAF, SMO, FGFR1, RB1, ACVR1, MEN1, GNAS, PMS2, FGFR3, IDH1, BRCA1, PPM1D, USP8, EGFR, KRAS, NF1, DDX3X, CHEK2, AKT1, TSC1, PIK3R1, CDKN2A, PTPN11, KIT, FAT1, MET, RELA, PTEN, SETD2, CTNNB1, PLCG1, KLF4, TERT, SMARCB1, TSC2, MSH6, YAP1, BRCA2, KDR, TRAF7, NOTCH1, TP53, CIC, PIK3CA, PTCH1, FUBP1, PDGFRA, ATRX, BCOR, DAXX, MYCN, MYC

Column: DataSheet_1.xls-Gene_amplification-Gene_Name
Caption: Click here for additional data file
Genes (7): KIT, PDGFRA, MET, MYC, KDR, EGFR, CDK4

Column: DataSheet_1.xls-Mutations_in_TISF-1-Gene_Name
Caption: Click here for additional data file
Genes (41): FAT1, AKT1, BRCA2, FGFR1, PPM1D, KIT, KDR, ACVR1, PDGFRA, PTEN, PTCH1, MET, PIK3R1, DAXX, NF1, IDH1, MSH6, RELA, TSC2, BCOR, ATRX, BRCA1, MYCN, GNAS, H3C3, SMARCB1, CIC, SETD2, FGFR3, TSC1, CDKN2A, EGFR, PMS2, RB1, NOTCH1, KRAS, FUBP1, PIK3CA, H3C2, CHEK2, TP53

Column: DataSheet_1.xls-Mutations_in_TISF-2-Gene_Name
Caption: Click here for additional data file
Genes (63): PLCG1, IDH2, HRAS, USP8, ACVR1, GNAS, SMARCE1, MYCN, MSH2, H3C3, GNAQ, KRAS, ATRX, CHEK2, KIT, BRAF, BRCA1, MLH1, RB1, MYC, FAT1, TSC1, DAXX, MET, KDR, PIK3R1, SMO, SMARCB1, AKT1, CDK6, H3-3A, TRAF7, PIK3CA, RELA, PTCH1, SETD2, EGFR, BRCA2, NOTCH1, TSC2, BCOR, PPM1D, MSH6, NF2, TP53, FGFR1, FUBP1, RGPD3, FGFR3, CIC, NF1, IDH1, CTNNB1, CDK4, CDKN2A, KLF4, PMS2, DDX3X, PTPN11, H3C2, MEN1, PTEN, PDGFRA

Column: DataSheet_1.xls-Mutations_in_CSF-Gene_Name
Caption: Click here for additional data file
Genes (65): PDGFRA, KIT, MYC, TRAF7, DDX3X, CHEK2, HRAS, PIK3CA, CDKN2B, ACVR1, IDH2, CDKN2A, MSH6, TP53, RELA, FAT1, CIC, SMO, SETD2, MET, NF2, PIK3R1, TSC1, PTPN11, KLF4, H3-3A, CDK4, NOTCH1, BCOR, EGFR, PMS2, DAXX, PPM1D, AKT1, BRCA1, RB1, NRAS, TSC2, MLH1, PLCG1, GNAS, GNAQ, SMARCB1, MYCN, H3C2, ATRX, BRAF, PTCH1, IDH1, PTEN, KRAS, MEN1, YAP1, CTNNB1, CDK6, FGFR3, SMARCE1, FGFR1, FUBP1, KDR, USP8, RGPD3, BRCA2, NF1, H3C3

Column: DataSheet_1.xls-Mutations_in_TISF-a-Gene_Name
Caption: Click here for additional data file
Genes (19): TSC1, TSC2, PIK3R1, PPM1D, USP8, PDGFRA, EGFR, PTPN11, CDKN2A, ATRX, CIC, SMO, IDH1, KDR, TP53, BCOR, GNAS, NF1, FUBP1

Column: DataSheet_1.xls-Mutations_in_TISF-b-Gene_Name
Caption: Click here for additional data file
Genes (19): USP8, MYCN, PTPN11, ATRX, CIC, KDR, IDH1, BCOR, TP53, SMO, GNAS, NF1, PIK3R1, EGFR, FUBP1, MET, TSC1, CDKN2A, PDGFRA
